Paper: PMC3708824
Source: Rummagene, which extracts columns of genes from supplementary tables. Genes are given as human symbols even where the study used another organism, and not in the table's order.

Column: pntd.0002298.pdf-1-Unnamed_0
Genes (6): BAG6 C6orf47 CLIC1 GPANK1 MSH5 PRB3

Column: pntd.0002298.pdf-3-Gene
Genes (6): CACNA2D3 CD244 MYOM2 PSPH SLC4A4 SMAD5
